Paper: PMC2562904
Source: Rummagene, which extracts columns of genes from supplementary tables. Genes are given as human symbols even where the study used another organism, and not in the table's order.

Column: v1.xml-Table_1-AO_OTA_Fracture_classification
Genes (9): NDUFA5, CKLF, NUCLEOLIN, POLR3G, TBL1XR1, NDUFB9, SUPT20H, NPM1, CD82
